Paper: PMC10203365
Gene lists read by software from the paper's tables and supplementary files (Rummagene). Names were converted to human gene symbols, whatever the organism studied; row order is not kept.

Column: 41439_2023_238_MOESM2_ESM.xlsx-Sheet1-Table_S2_Coverage_of_59_genes_reported_in_ACMG_SF_v2_0
Caption: Supplementary Table S2
Genes (57): ACTA2 ACTC1 APC APOB ATP7B BMPR1A BRCA1 BRCA2 CACNA1S COL3A1 DSC2 DSG2 DSP FBN1 KCNH2 KCNQ1 LDLR LMNA MEN1 MLH1 MSH2 MSH6 MUTYH MYBPC3 MYH11 MYH7 MYL2 MYL3 NF2 PCSK9 PKP2 PMS2 PRKAG2 PTEN RB1 RET RYR1 RYR2 SCN5A SDHAF2 SDHB SDHC SDHD SMAD3 SMAD4 STK11 TGFBR1 TGFBR2 TMEM43 TNNI3 TNNT2 TP53 TPM1 TSC1 TSC2 VHL WT1

Column: 41439_2023_Article_238.nxml--Gene
Caption: six genes were modeled completely and included mutant amino acids in their sequence (Table **4**)  Structural analysis of four mutant proteinsANLNCNGB1UMODDSTYKUNC45BCOL4A3
Genes (6): ANLN CNGB1 COL4A3 DSTYK UMOD UNC45B
